Gene lists read by software from the paper's tables and supplementary files (Rummagene). Names were converted to human gene symbols, whatever the organism studied; row order is not kept.

Genes (5): CYP24A1, CYP27B1, PTH, SEC23A, VDR
Column: v1.xml-Table_1-Acronym

Paper: PMC13710457
